Gene lists read by software from the paper's tables and supplementary files (Rummagene). Names were converted to human gene symbols, whatever the organism studied; row order is not kept.

Genes (28): ADAMTS2, ADGRG6, ALDOA, ANKRD53, BCL6, BCL7A, BTG2, CD83, CIITA, CTNNB1, EGFR, FCGR3B, H3-3A, IGLL5, KLHL21, LEPROTL1, MAPKAPK2, NTRK2, PAX5, PIK3CA, PIM1, PLEKHS1, RAD51B, RHOH, TBC1D12, TCL1A, TERT, ZNF143
Column: 41467_2021_27792_MOESM3_ESM.xlsx-Figure_2-Figure_2
Caption: Data Source Tables

Genes (24): ADAMTS2, ADGRG6, AKT1, FBXW7, FCGR3B, FGFR3, FOXA1, HAUS1, KLHL21, KRAS, LEPROTL1, MAPKAPK2, NTRK2, PIK3CA, PLEKHS1, PPP2R1A, PTEN, RAD51B, RPS29, STAG1, TBC1D12, TP53, WDR74, ZNF143
Column: 41467_2021_27792_MOESM3_ESM.xlsx-Figure_3b-Unnamed_1
Caption: Data Source Tables

Paper: PMC8748499
